Paper: PMC10039000
Gene lists read by software from the paper's tables and supplementary files (Rummagene). Names were converted to human gene symbols, whatever the organism studied; row order is not kept.

Column: 41598_2023_32092_MOESM1_ESM.xlsx-Suppl_Table_S11-Unnamed_1
Caption: on all other target genes (all P < 0.0001, r = 0.70–0.83, Supplementary Tables **S1**)  Supplementary Information
Genes (14): CCNB1 CCNB2 CCND1 CCND2 CCND3 CCNE1 CDK1 CDK2 CDK4 CDK6 CDKN1A GADD45A GTSE1 SFN
